Paper: PMC8607279
Source: Rummagene, which extracts columns of genes from supplementary tables. Genes are given as human symbols even where the study used another organism, and not in the table's order.

Column: cmar-13-8629.nxml--Gene_ID
Caption: all with score = 4; and Krueppel-like factor 4 (KLF4) with score = 3 (**Table 5**)  MCC Score of Top 10 Hub GenesPCDH15CDH23GUCY2DC2orf71CTNNB1RYR2ATP1A2PLP1CASQ2KLF4
Genes (8): WDR44 ATP1A2 CASQ2 NOS2 HR CDH23 ABCA8 LRRC17

Column: cmar-13-8629.nxml--Gene
Caption: all with score = 4; and Krueppel-like factor 4 (KLF4) with score = 3 (**Table 5**)  MCC Score of Top 10 Hub GenesPCDH15CDH23GUCY2DC2orf71CTNNB1RYR2ATP1A2PLP1CASQ2KLF4
Genes (10): PCDH15 CTNNB1 GUCY2D RYR2 KLF4 PLP1 PCARE ATP1A2 CDH23 CASQ2
